Paper: PMC9964907
Gene lists read by software from the paper's tables and supplementary files (Rummagene). Names were converted to human gene symbols, whatever the organism studied; row order is not kept.

Column: jcm-12-01411.nxml--ANALYSES_1
Caption: aspect of cells organization, and immunophenotypical results that we reported in a dedicated table (**Table 1**)  Immunohistochemical stains performed in the three cases of HALEGFRALKROSRETMETK-RASBRAFPan-TRKPD-L1
Genes (7): ALK, BRAF, CD274, EGFR, MET, RET, ROS1
